Paper: PMC4116527
Gene lists read by software from the paper's tables and supplementary files (Rummagene). Names were converted to human gene symbols, whatever the organism studied; row order is not kept.

Column: oncotarget-05-3871.nxml--Unnamed_0
Genes (5): PTEN PIK3CA APC BRAF MET
